Paper: PMC8789571
Gene lists read by software from the paper's tables and supplementary files (Rummagene). Names were converted to human gene symbols, whatever the organism studied; row order is not kept.

Column: mmc2.xlsx-A_-_ProteinAnnotation-ST2A_Protein_annotation_for_all_proteins_measured_in_the_study_using_the_Olink_platform_Annotation_extracted_from_STRING-db_-_related_to_figure_3; mmc2.xlsx-D_-_DifferentialAbundance_bal-ST2D_Differential_Protein_Abundance_Analysis_post-COVID19_vs_healthy_control_in_BAL; mmc2.xlsx-F_-DifferentialAbundance_plasma-ST2F_Differential_Protein_Abundance_Analysis_post-COVID19_vs_healthy_control_in_plasma; mmc2.xlsx-J_wgcna_bal_Modules_Proteins-ST2J_Weighted_Gene_co-Expression_Network_Analysis; mmc2.xlsx-K_-_LinearModels_NPX_flow-ST2K_Associations_between_airway_proteins_and_immune_cell_populations_defined_by_flow_cytometry_Linear_Models_NPX_Flow_Trait; and 1 more
Caption: post-COVID-19 patients and nine HCs. The proteins measured were highly enriched for immune-inflammatory processes (**Tables S2**)  Table S2. Post-COVID-19 proteomics analysis, related to Figure 3A spreadsheet (tables A–L) detail statistical analysis of post-COVID-19 BAL and plasma proteomes. Doi:10.17632/th35tt4zwm.1
Genes (434): ADAMTS13, IL33, TGM2, ALCAM, PCOLCE, SPON2, PRDX3, MARCO, PRDX5, CST5, MMP10, DAPP1, TNC, IL2RB, ITGB1BP2, MERTK, ITGA6, IL13, CTRC, GAS6, IL1A, GLB1, FCN2, CCL24, ZBTB16, IL20RA, CDSN, CCL7, CXCL1, CKAP4, IL17D, IGFBP7, BLMH, CHIT1, DECR1, IL10, AGRP, BTN3A2, TNFRSF1A, CST3, TNFRSF10C, CCL17, DPP10, DPP4, CD93, FAS, CD5, LTBP2, CLEC4D, PDCD1LG2, LILRB4, UMOD, IDUA, CD28, PDGFA, NF2, NRTN, IL33R, VEGFA, PTH1R, IL7R, PECAM1, FETUB, FCGR2A, AOC3, CD8A, FABP2, SELL, PGLYRP1, OSCAR, CCL16, ITGB2, CCL20, CDH5, COL1A1, KIT, PLXNB2, TRAF2, ANGPT1, PLAT, SELP, CD163, SIT1, TEK, CA4, THBS4, SCGB3A2, TFRC, LIFR, NFATC3, CCL28, ITGAM, SPRY2, SERPINA12, TFPI, MMP7, CES1, NOTCH1, LDLR, AGER, IL17C, STK4, MASP1, PTX3, CASP3, NPPB, TRIM5, THBS2, TNFRSF10B, AXL, FABP6, REG1A, IL36R, CNDP1, STC1, IL6R, MB, MEGF9, PON3, ST6GAL1, TNFRSF11B, NID1, DCTN1, IL4R, TREML2, IL18R1, IL15RA, PAPPA, KPNA1, TPSAB1, DFFA, THBD, PDGFB, FAP, IL6, GALNT3, PLAUR, TGFBI, CCL11, ANPEP, TIE1, PRCP, EIF4EBP1, CXCL12, SH2B3, TGFB1, GLO1, CA1, CRTAC1, CSF1, CPA1, CHI3L1, TNFRSF10A, TNF, CNTN1, CCL13, FGF2, LAMP3, ITGB6, CXCL6, ANGPTL3, ICAM3, TGFBR3, SIRPA, IL10RA, CR2, APOM, COMP, CCL19, LGALS3, LCN2, OSM, HEXIM1, BOC, SERPINA7, IGFBP2, HNMT, TREM1, CASP8, IL24, GNLY, CFHR5, CCL4, CX3CL1, CA5A, MEPE, CEACAM8, IL16, IKBKG, DLK1, IL10RB, PRSS2, LGALS9, LILRB5, MGMT, OSMR, CCL2, IL1R1, CXCL16, CD274, CCL8, CNTNAP2, HMOX1, PRKCQ, F11R, JUN, FAM3B, NTF4, MET, TNFRSF9, VWF, EIF5A, PLTP, CTSL, PIK3AP1, ENG, CLEC4G, IL12RB1, CCL15, AMBP, EBI3, MBL2, EIF4G1, F7, PADI2, SOD1, NGF, LPL, DGKZ, SFTPD, CXCL5, SH2D1A, SRPK2, MMP2, RETN, IRAK1, HAO1, MMP12, KITLG, VEGFD, FGF21, CD40, EDAR, TNFRSF11A, CA3, LEP, ADA, CLEC7A, TANK, EFEMP1, COL18A1, PPP1R9B, PTPRS, PRELP, NCR1, VSIG2, EGFR, QPCT, IL1R2, CXCL10, SERPINE1, TNFSF12, HSPG2, NOTCH3, IL1RN, PRDX1, PRSS27, IL17RA, SIRT2, FCRL6, TNFSF10, FGF5, CD46, LILRB1, PRSS8, OLR1, CCL18, LTBR, C1QTNF1, BACH1, HBEGF, DEFA1, EGLN1, CD83, CLEC4A, FLT3LG, CXCL8, DCN, GP1BA, CTSD, ARTN, PI3, IL17A, REG3A, SPON1, F2R, PARP1, AXIN1, CD6, THPO, CXCL11, KRT19, PLAU, MMP3, EPHB4, LTA, IL7, FABP4, CCL14, AZU1, MILR1, ITM2A, LGALS4, PRTN3, KLK6, TNXB, IRAK4, EPCAM, VCAM1, CCL25, FXYD5, IL12B, FCGR2B, CD40LG, PROC, ADM, ITGA11, HGF, SOD2, PSIP1, CLEC4C, PGF, SELPLG, SAA4, IGFBP3, TSLP, HAVCR1, BMP6, IGFBP1, ACE2, GRN, HCLS1, GH1, PCSK9, CTSZ, GDF2, TGFA, NCAM1, MMP9, CLEC6A, PAM, ANG, NRP1, GDNF, CDCP1, IL2, VASN, TRIM21, CD244, TCN2, SLAMF1, PIGR, CD4, SPARCL1, MPO, ACP5, CXCL9, SORT1, CD84, MFAP5, TIMP1, ICAM1, CDH1, RIGI, IL2RA, HSD11B1, CCL5, CXADR, ARNT, TIMP4, FGF23, PLA2G7, CHL1, F3, SULT1A1, FST, PLXNA4, TNFSF14, GDF15, CPB1, FCRL3, TNFSF11, HSPB1, IL5, CSTB, TNFRSF1B, IL4, LYVE1, IFNG, FGF19, S100A12, REN, ICAM2, TNFRSF14, IL20, LY75, FCGR3B, CCL3, RARRES2, DKK1, TIMD4, KLRD1, IRF9, GP6, IGFBP6, SPP1, MMP1, TNFRSF13B, CCL23, SELE, DNER, IFNLR1, DCBLD2, SRC, AREG, IL18BP, SERPINA5, CBLIF, IL18, IL22RA1, LILRB2, LAG3, TNFSF13B, CD59

Column: mmc2.xlsx-A_-_ProteinAnnotation-Unnamed_4; mmc2.xlsx-D_-_DifferentialAbundance_bal-Unnamed_2; mmc2.xlsx-F_-DifferentialAbundance_plasma-Unnamed_2; mmc2.xlsx-J_wgcna_bal_Modules_Proteins-Unnamed_2; mmc2.xlsx-K_-_LinearModels_NPX_flow-Unnamed_2; and 1 more
Genes (384): SAA4, CXCL1, IL17C, C1QTNF1, QPCT, SH2B3, MET, CDSN, SELL, COMP, LILRB2, TRAF2, ITGA11, LTBP2, IL33, SIT1, CLEC4C, PRELP, CCL23, CA4, TNFSF12, CNTNAP2, TGFBI, ICAM3, ICAM1, PRKCQ, EGLN1, DCTN1, AOC3, GDF15, CXCL16, IL1R1, CST3, FETUB, VASN, AZU1, FGF19, PTPRS, DECR1, FCGR3B, CLEC4G, THBS2, LAG3, PRTN3, TNFRSF10A, MFAP5, CD5, CPA1, PRSS27, DFFA, IKBKG, IL17RA, HAVCR1, TGFBR3, TNFRSF1A, ICAM2, MGMT, IL17A, ITM2A, REG3A, MMP7, FABP2, KRT19, CCL15, HNMT, SRPK2, COL1A1, MERTK, PCSK9, ADA, KLRD1, HMOX1, TNFRSF9, NCAM1, PTX3, PAM, KIT, SELPLG, TSLP, MMP9, ITGAM, IGFBP1, S100A12, MILR1, RETN, IL2RB, CA5A, PRSS2, IL18, IL1R2, NCR1, ADAMTS13, VEGFD, COL18A1, CXCL8, MMP2, PIK3AP1, HGF, IL13, AXL, IRF9, UMOD, IFNLR1, EPHB4, TNFRSF1B, CEACAM8, PRDX1, IL1RN, TNFRSF13B, SULT1A1, IL10RA, CCL2, CLEC4D, VCAM1, PRDX5, CLEC6A, CD46, EIF5A, KLK6, TNFSF11, MEPE, LY75, LILRB5, GALNT3, CCL20, CD4, PLXNA4, ENG, TIE1, BOC, PGF, NF2, MPO, LILRB4, CD274, TIMP1, TNF, IL4R, FABP4, PTH1R, SPRY2, CSTB, AREG, DGKZ, IL2, VSIG2, IL36R, SCGB3A2, MMP3, IL6, CCL24, IRAK1, MARCO, LTBR, EDAR, TNFSF10, CCL3, SLAMF1, CPB1, SERPINA7, CXCL11, CD163, GLO1, IL10, CST5, LCN2, CXADR, MMP10, HSD11B1, IGFBP3, CXCL5, AXIN1, CCL17, SPON1, CD59, ACE2, LPL, CCL25, IL20RA, JUN, OSM, PDCD1LG2, CD28, IL4, TRRAP, TGFA, PLAUR, GDNF, IL27, EIF4G1, ANGPTL3, VEGFA, CR2, SOD2, SPON2, TIMP4, TNFRSF10C, PLTP, FXYD5, ARTN, FAS, PRSS8, CTSL, PON3, CLEC4A, CHL1, F7, CCL16, CD40LG, CCL7, TNFSF13B, IRAK4, PRDX3, CTSD, IL10RB, EFEMP1, TRIM21, CRTAC1, CXCL12, NOTCH1, CCL11, GAS6, ANPEP, ZBTB16, SPARCL1, REN, CD84, BACH1, CCL19, TNFRSF14, CA1, ITGB1BP2, CDH1, FAP, TEK, IL7R, CXCL6, CHI3L1, DCBLD2, CNDP1, THBS4, PAPPA, TIMD4, CES1, TANK, PLXNB2, GRN, AGRP, DNER, DCN, PI3, OSMR, TNC, CCL28, SERPINA12, APOM, CD93, MMP12, AMBP, PSIP1, BTN3A2, LAMP3, CTSZ, LYVE1, IFNG, FAM3B, CX3CL1, LILRB1, DEFA1, MEGF9, SFTPD, DAPP1, LEP, SH2D1A, HEXIM1, ALCAM, GNLY, CCL8, IGFBP7, CCL4, PLA2G7, CDCP1, CCL14, SELE, TCN2, GP1BA, SELP, SERPINA5, TNXB, TFPI, CTRC, IL12B, FGF2, SRC, PARP1, SIRT2, CXCL10, RIGI, FCRL6, NFATC3, ST6GAL1, PGLYRP1, CA3, ARNT, GLB1, TREML2, CNTN1, TRIM5, TGM2, NGF, NRTN, PCOLCE, NTF4, IL6R, SOD1, IDUA, TNFRSF10B, ITGB2, PECAM1, ITGA6, TF, HAO1, SORT1, IL12RB1, TNFRSF11B, STC1, CHIT1, CKAP4, CD83, DPP10, CXCL9, TNFSF14, KPNA1, ANG, TPSAB1, CDH5, SPP1, CD244, FCRL3, THPO, REG1A, DLK1, LIFR, PRCP, TREM1, GP6, HSPG2, CCL13, NID1, MB, IL16, STK4, IL7, LTA, FCN2, IGFBP6, ANGPT1, TNFRSF11A, PPP1R9B, CD8A, IL5, RARRES2, IL17D, ITGB6, NRP1, DPP4, EGFR, CASP3, MASP1, CSF1, PADI2, ADM, CFHR5, CD6, FCGR2A, KITLG, CD40, CCL5, NPPB, MBL2, HCLS1, CCL18, PROC, CLEC7A

Column: mmc2.xlsx-A_-_ProteinAnnotation-Unnamed_6
Genes (432): PSIP1, ADM, PRKCQ, VEGFD, TREML2, PRDX3, IGFBP6, MBL2, FCN2, CD274, TANK, CNDP1, VCAM1, IDUA, SELP, IGFBP3, IGFBP2, MASP1, CST3, IL15RA, IL17C, CCL28, DCTN1, BTN3A2, IL1A, DCN, MMP10, GLB1, NOTCH3, SFTPD, CD46, HSD11B1, NF2, TGFB1, SORT1, OSMR, LPL, EIF4EBP1, AGER, CXCL12, PRDX1, EPHB4, TIE1, FGF21, ANGPT1, PRSS8, TNF, ALCAM, FXYD5, EGFR, IFNG, IL4, SPRY2, LYVE1, PRSS27, ITGAM, ICAM2, CCL18, IL33, CCL15, IL36R, AGRP, IRF9, CD93, LDLR, NOTCH1, AOC3, SCGB3A2, FAP, ANG, IL4R, PTH1R, TNFRSF10B, EIF4G1, IL13, CXCL9, SULT1A1, CNTN1, SPON2, FABP6, IL20, CD5, IL22RA1, REG1A, CSTB, FCGR2A, IL12RB1, IRAK4, CCL2, DFFA, FGF19, SIRT2, AXIN1, KLRD1, SELPLG, CD244, CRTAC1, LGALS3, REG3A, IL33R, STK4, LAG3, CDSN, GAS6, MMP3, CTRC, FGF2, IL17RA, AMBP, CD40, BLMH, DEFA1, OSM, IL1RN, CDCP1, LTA, CLEC4G, EPCAM, SERPINE1, CXCL1, VWF, CLEC6A, PCSK9, EDAR, ICAM1, NGF, SRC, FCGR2B, SLAMF1, CA3, PCOLCE, ANPEP, IL17D, ANGPTL3, CLEC4C, MMP7, F3, FGF23, ACP5, TNXB, GRN, HGF, THBD, CCL7, CD4, LILRB5, GP6, PLXNA4, NID1, CA1, PAM, CXCL16, CXCL6, TCN2, CCL5, COMP, IL2, TIMP1, FCGR3B, FCRL6, TNFRSF13B, CA4, ENG, DECR1, IGFBP7, PTX3, THBS2, MET, IL6, CCL23, GNLY, CXADR, LAMP3, STC1, TNFSF12, MMP1, THPO, LTBR, S100A12, CTSZ, ICAM3, SRPK2, CA5A, DNER, PPP1R9B, IL10RB, PLAT, PIGR, TNFSF10, JUN, IL10, RARRES2, IL20RA, CHI3L1, KLK6, CXCL10, DGKZ, GLO1, FLT3LG, CCL25, PDGFA, IGFBP1, CXCL11, CCL4, CX3CL1, CEACAM8, IL18R1, TNFRSF11A, CKAP4, AZU1, MERTK, EFEMP1, CD59, SPP1, PI3, COL18A1, TFRC, IL2RA, CFHR5, GH1, SELE, CLEC4D, DCBLD2, BOC, DPP4, LTBP2, IL17A, PLAU, OLR1, HEXIM1, GDF2, FAS, LGALS9, DPP10, ACE2, GDF15, BACH1, TGM2, MMP12, THBS4, IL5, EGLN1, TNFSF11, CLEC4A, ZBTB16, COL1A1, C1QTNF1, PDGFB, TSLP, MGMT, CPB1, SIRPA, CCL13, IL1R2, CXCL5, CR2, EBI3, PRTN3, IKBKG, TNFRSF11B, IL18, NRTN, MPO, PTPRS, PECAM1, TRIM5, REN, TNFRSF10C, PDCD1LG2, RIGI, HSPB1, CCL19, VSIG2, BMP6, SH2D1A, SELL, CSF1, IL24, MARCO, AREG, CST5, ST6GAL1, MFAP5, IL2RB, IL6R, IL16, TNC, CCL3, SERPINA12, IL10RA, CCL16, SIT1, FABP2, NCAM1, TNFRSF10A, CNTNAP2, SERPINA5, ITGB2, DAPP1, IL1R1, CTSD, HAVCR1, HSPG2, VEGFA, LCN2, CCL24, EIF5A, TRIM21, SAA4, FGF5, NPPB, TIMP4, CHL1, CD28, DKK1, OSCAR, TIMD4, ADAMTS13, CD40LG, CCL17, PRCP, PLXNB2, FETUB, FABP4, CD83, ITGA11, SERPINA7, CCL14, F11R, IL18BP, HNMT, TNFRSF14, UMOD, PAPPA, KIT, MILR1, HAO1, MMP2, CD163, SPON1, PRELP, ITGA6, MEPE, PLA2G7, RETN, TRAF2, PLTP, F7, CCL8, CES1, LILRB2, IFNLR1, LILRB4, FCRL3, IL7, SH2B3, CPA1, GALNT3, IRAK1, KITLG, CLEC7A, FAM3B, LIFR, CASP3, ITGB6, CDH1, SOD2, TNFRSF1B, NCR1, GP1BA, CASP8, TNFSF13B, KRT19, IL12B, PGF, F2R, ITGB1BP2, ADA, LEP, FST, TGFBI, TNFRSF9, ARTN, TPSAB1, LILRB1, LY75, CXCL8, MMP9, IL7R, DLK1, CCL20, TNFSF14, PARP1, TREM1, QPCT, HCLS1, NRP1, ARNT, SOD1, CCL11, PON3, PGLYRP1, MEGF9, TEK, ITM2A, NFATC3, NTF4, PRDX5, GDNF, AXL, VASN, LGALS4, CDH5, TGFA, PLAUR, MB, APOM, CHIT1, PROC, CD8A, PIK3AP1, CTSL, HBEGF, SPARCL1, HMOX1, CD84, TNFRSF1A, TGFBR3, TFPI, KPNA1, CD6, PADI2

Column: mmc2.xlsx-E_-_string_mapping_22_D_E_prots-ST2E_Biological_annotation_of_the_22_differentially_abundant_proteins_in_post-COVID19_BAL_vs_healthy_controls; mmc2.xlsx-E_-_string_mapping_22_D_E_prots-Unnamed_2
Genes (22): MMP3, DPP4, CD59, SPRY2, LYVE1, VASN, LDLR, SAA4, C1QTNF1, KLK6, HSPG2, CHL1, F3, SRC, MB, FLT3LG, IL1RN, QPCT, ANPEP, SERPINA5, SERPINA7, AREG

Column: mmc2.xlsx-H_-_Red_module-ST2H_WGCNA_Red_Module_Protein_List
Genes (37): MMP10, CASP3, CHL1, TIMP1, TNFRSF11A, IL1RN, CST5, CXCL9, PDGFA, PLAT, F3, SOD2, CCL11, STC1, PRCP, LGALS4, C1QTNF1, TGM2, MB, ALCAM, ANGPT1, PRDX5, GLO1, FST, KRT19, IL7, TGFA, CCL28, PRSS27, DNER, ANPEP, CXCL10, EPCAM, IL1A, CXCL11, KLK6, LCN2

Column: mmc2.xlsx-H_-_Red_module-Unnamed_2
Genes (31): MMP10, DNER, TIMP1, LCN2, ANGPT1, KRT19, TGM2, CCL28, CCL11, PRCP, CHL1, C1QTNF1, PRSS27, IL1RN, TF, MB, ALCAM, ANPEP, CXCL10, TGFA, GLO1, SOD2, STC1, CXCL9, CXCL11, TNFRSF11A, CST5, IL7, PRDX5, KLK6, CASP3

Column: mmc2.xlsx-I_-_Blue_module-ST2I_WGCNA_Blue_Module_Protein_List
Genes (108): PLTP, CD8A, CA3, CCL5, QPCT, IL12B, TREML2, CD93, LTBP2, IGFBP3, VWF, CPA1, UMOD, CD6, LTA, FAP, TNXB, NID1, TIMD4, TNFSF14, AMBP, IL1R2, NTF4, PRSS2, CCL4, CHIT1, DKK1, LYVE1, DLK1, SERPINA7, CLEC4C, NOTCH3, RARRES2, SH2B3, CFHR5, FLT3LG, APOM, CCL14, CCL16, CDH5, PLA2G7, ADA, REG3A, THBS4, IL6, REG1A, MMP2, SPON1, PROC, IL2RA, HSPG2, FAM3B, SPP1, CD244, COL1A1, VCAM1, KIT, SELL, CCL8, FETUB, SELE, LILRB5, IGFBP6, MEPE, CX3CL1, MFAP5, FCN2, PRELP, TNFSF11, VEGFD, TGFB1, MBL2, TNFRSF9, MMP3, SPRY2, GP6, COL18A1, TNF, SELP, AOC3, ANGPTL3, DPP10, IGFBP1, GNLY, SPARCL1, FXYD5, IL33R, TIE1, CA1, GP1BA, TGFBR3, TNFRSF13B, KLRD1, CR2, BLMH, TNFRSF10C, KITLG, CNDP1, F2R, SULT1A1, THBS2, NCAM1, COMP, SAA4, PCOLCE, MASP1, VASN, PON3

Column: mmc2.xlsx-I_-_Blue_module-Unnamed_2
Genes (99): DLK1, TIE1, SPARCL1, CHIT1, ADA, TNFRSF10C, VCAM1, THBS4, SPRY2, AOC3, CCL8, VEGFD, IGFBP1, CA1, CNDP1, CX3CL1, KLRD1, THBS2, NTF4, ANGPTL3, GNLY, CDH5, TNFSF14, IGFBP3, LTA, TNFRSF9, COL1A1, IL1R2, IL6, PLTP, AMBP, CD244, LTBP2, SAA4, PLA2G7, APOM, FAM3B, CCL4, CD6, SULT1A1, TNXB, CD8A, CCL16, CR2, SH2B3, COL18A1, PRELP, SELP, RARRES2, CFHR5, CD93, CLEC4C, IGFBP6, NCAM1, SPON1, PON3, PRSS2, CA3, KITLG, FCN2, MMP2, MFAP5, LYVE1, GP1BA, GP6, IL12B, CCL14, SELE, SELL, VASN, TGFBR3, MBL2, PROC, CCL5, REG3A, QPCT, SERPINA7, PCOLCE, FAP, TNFSF11, TNFRSF13B, COMP, CPA1, DPP10, MASP1, FXYD5, KIT, SPP1, TREML2, MMP3, FETUB, UMOD, TIMD4, LILRB5, TNF, REG1A, NID1, HSPG2, MEPE
